Paper: PMC6028413
Gene lists read by software from the paper's tables and supplementary files (Rummagene). Names were converted to human gene symbols, whatever the organism studied; row order is not kept.

Column: CCR3-6-1208-s003.xlsx-Table_S2-Gene
Caption: of the three individuals sequenced. There were 1934 variants that met these criteria (Table **S2**)  Click here for additional data file
Genes (420): AAR2, ABHD12, ABHD16B, ACOT8, ACSS1, ACSS2, ACTL10, ACTR5, ADA, ADAM33, ADRA1D, ADRM1, AHCY, ANGPT4, ANKEF1, APCDD1L, APMAP, ARFGAP1, ARFGEF2, ARFRP1, ARHGAP40, ASIP, ASXL1, ATP9A, ATRN, AURKA, AVP, B4GALT5, BANF2, BCAS1, BFSP1, BHLHE23, BIRC7, BMP2, BPI, BPIFA1, BPIFA2, BPIFA3, BPIFB1, BPIFB2, BPIFB3, BPIFB4, BPIFB6, BTBD3, C20orf141, C20orf173, C20orf202, C20orf96, CABLES2, CASS4, CBFA2T2, CCM2L, CCN5, CD40, CD93, CDC25B, CDH22, CDH26, CDH4, CDK5RAP1, CDS2, CEP250, CFAP61, CHD6, CHGB, CHMP4B, CHRNA4, CIMIP1, COL20A1, COL9A3, COMMD7, COX4I2, CPXM1, CRLS1, CRNKL1, CSE1L, CSNK2A1, CST1, CST2, CST3, CST4, CST5, CST7, CST8, CST9, CST9L, CSTF1, CSTL1, CTCFL, CTNNBL1, CTSA, CTSZ, CYP24A1, DBNDD2, DDRGK1, DDX27, DEFB116, DEFB119, DEFB121, DEFB123, DEFB124, DEFB125, DEFB127, DEFB128, DEFB129, DEFB132, DHX35, DIDO1, DLGAP4, DNAAF9, DNAJC5, DNMT3B, DNTTIP1, DOK5, DPM1, DSN1, DTD1, DUSP15, DYNLRB1, DZANK1, E2F1, EBF4, EDEM2, EEF1A2, EIF6, ELMO2, ENTPD6, EPB41L1, EPPIN, EPPIN-WFDC6, ERGIC3, ESF1, EYA2, FAM110A, FAM209B, FASTKD5, FERMT1, FITM2, FKBP1A, FLRT3, FNDC11, FOXA2, FOXS1, GATA5, GCNT7, GDAP1L1, GFRA4, GGT7, GGTLC1, GID8, GINS1, GMEB2, GNAS, GPCPD1, GSS, GZF1, HCK, HELZ2, HNF4A, HRH3, HSPA12B, ID1, IDH3B, IFT52, INSM1, ISM1, ITCH, ITPA, JAG1, JPH2, KCNG1, KCNK15, KCNQ2, KIAA1755, KIF16B, KIF3B, KIZ, LAMA5, LAMP5, LBP, LIME1, LKAAEAR1, LPIN3, LRRN4, LSM14B, MACROD2, MAP1LC3A, MAPRE1, MATN4, MAVS, MC3R, MCM8, MGME1, MIMS2, MKKS, MMP24, MMP9, MOCS3, MROH8, MRPS26, MTCL2, MTG2, MYBL2, MYH7B, MYLK2, MYT1, NANP, NAPB, NCOA3, NCOA5, NCOA6, NDRG3, NECAB3, NELFCD, NEURL2, NFATC2, NINL, NKAIN4, NOL4L, NOP56, NPBWR2, NPEPL1, NSFL1C, NTSR1, OGFR, OPRL1, OSBPL2, OSER1, OTOR, OVOL2, OXT, PABPC1L, PAK5, PANK2, PARD6B, PAX1, PCED1A, PCIF1, PCK1, PCMTD2, PCSK2, PEDS1, PEDS1-UBE2V1, PET117, PFDN4, PHACTR3, PI3, PIGT, PLAGL2, PLCB1, PLCB4, PLCG1, PLTP, PMEPA1, POFUT1, POLR3F, PPP1R16B, PRELID3B, PREX1, PRND, PRNP, PROCR, PROKR2, PRPF6, PSMA7, PSMF1, PTGIS, PTK6, PTPN1, PTPRA, PTPRT, PXMP4, PYGB, R3HDML, RAD21L1, RAE1, RALGAPA2, RALGAPB, RALY, RASSF2, RBBP8NL, RBBP9, RBCK1, RBM38, RBPJL, REM1, RGS19, RIN2, RIPOR3, RNF114, RPN2, RPRD1B, RPS21, RRBP1, RTEL1, RTF2, SACK1C, SACK1D, SALL4, SAMHD1, SCP2D1, SCRT2, SDC4, SDCBP2, SEC23B, SEL1L2, SEMG1, SEMG2, SERINC3, SGK2, SHLD1, SIGLEC1, SIRPA, SIRPB1, SIRPB2, SIRPD, SIRPG, SLC12A5, SLC13A3, SLC17A9, SLC23A2, SLC24A3, SLC2A10, SLC2A4RG, SLC35H1, SLC4A11, SLC52A3, SLC9A8, SLCO4A1, SLPI, SLX4IP, SMOX, SNAI1, SNAP25, SNPH, SNTA1, SNX21, SNX5, SPAG4, SPATA2, SPATA25, SPEF1, SPINT3, SPINT4, SPTLC3, SRC, SRMS, SRSF6, SSTR4, STAU1, STK35, STK4, STMN3, STX16, SULF2, SUN5, SYNDIG1, SYS1, TAF4, TBC1D20, TCEA2, TCF15, TCFL5, TGM2, TGM3, TGM6, THBD, TLDC2, TM9SF4, TMC2, TMEM239, TNFRSF6B, TNNC2, TOP1, TOX2, TP53INP2, TP53RK, TP53TG5, TPD52L2, TPX2, TRIB3, TRPC4AP, TSHZ2, TTI1, TTLL9, TTPAL, TUBB1, UBE2V1, UBOX5, UCKL1, UQCC1, VPS16, VSTM2L, VSX1, WFDC10A, WFDC10B, WFDC13, WFDC3, WFDC5, WFDC8, WFDC9, XKR7, XRN2, YTHDF1, YWHAB, ZBP1, ZBTB46, ZCCHC3, ZFP64, ZGPAT, ZMYND8, ZNF133, ZNF217, ZNF335, ZNF337, ZNF341, ZNF512B, ZNF831, ZNFX1, ZSWIM3

Column: CCR3-6-1208-s002.xlsx-Table_S1-Gene
Caption: p.R550Pfs*53 expected to result in haploinsufficiency. The variant was confirmed by Sanger sequencing (Figure **S1**)  Click here for additional data file
Genes (51): AFDN, APOA5, ASIC5, C5, CYP21A2, DMD, ENTR1, EPHA2, ERCC2, FADS2, FCHO1, GMPPA, GNMT, GP6, HEATR1, HYOU1, ITGAV, KIAA1755, KREMEN1, MRPS22, MS4A1, MYEOV, NFKBIB, NID2, ODR4, OR52B2, PAK4, PAPSS2, PCSK4, PNPLA7, POC1B, PRKAG3, PRPH2, PSEN1, RPP30, SEMA3D, SETD1A, SLC26A2, SLC35G5, SNAPC4, SPRY2, SYDE1, SYNM, TFR2, TMEM170A, TMPO, TNFRSF18, TRAF5, TTN, VPS37B, ZZZ3
